Paper: PMC5058680
Source: Rummagene, which extracts columns of genes from supplementary tables. Genes are given as human symbols even where the study used another organism, and not in the table's order.

Column: oncotarget-07-30276.nxml--Genes
Caption: promotion of cell growth, migration, invasion, angiogenesis, tumorigenicity, and metastasis of gastric cancer by OR**3**  Verified genes and their functions by real-time PCRUpregulatedPIWIL1MACC1NCR1GAS6FMO9PHOXB7KDM1AGNB2L1CHI3L1DLX4CORO1CPRB1DownregulatedC4orf19DLC-1PDLIM2HCRTNTN4ISM1MUC2PLK1CTNND1
Genes (20): CHI3L1, CORO1C, CTNND1, DLEC1, DLX4, GAS6, HCRT, HOXB7, ISM1, KDM1A, MACC1, MUC2, NCR1, NTN4, PDLIM2, PGCKA1, PIWIL1, PLK1, PRB1, RACK1
